Gene lists read by software from the paper's tables and supplementary files (Rummagene). Names were converted to human gene symbols, whatever the organism studied; row order is not kept.

Genes (14): MMP24, MMP20, MMP11, MMP13, MMP8, MMP27, MMP1, MMP2, MMP16, MMP9, TIMP1, MMP14, MMP12, MMP3
Column: v1.xml-Table_3-Gene

Paper: PMC4869714
